Paper: PMC10799888
Source: Rummagene, which extracts columns of genes from supplementary tables. Genes are given as human symbols even where the study used another organism, and not in the table's order.

Column: 41523_2024_Article_611.nxml-Table_3-Gene
Genes (6): AKT1, ESR1, FOXA1, GATA3, PIK3CA, TP53

Column: 41523_2024_Article_611.nxml-Table_5-Gene
Genes (14): AKR1B1, APC, ARHGEF7, BRCA1, COL6A2, FABP3, FOXA1, GPX7, H3C3, RASGRF2, RASSF1, SCGB3A1, TM6SF1, TMEFF2
